Paper: PMC9061011
Source: Rummagene, which extracts columns of genes from supplementary tables. Genes are given as human symbols even where the study used another organism, and not in the table's order.

Column: CMMM2022-1941412.pdf-11-LUC7L3
Genes (19): LYST MAGI1 MYL5 AKAP1 PIKFYVE SQSTM1 IVNS1ABP YBEY AGRN CFP SPICE1 MYOF GNAS VGLL4 PLXNB1 INVS CD46 XPOT ESYT2
